Source: Rummagene, which extracts columns of genes from supplementary tables. Genes are given as human symbols even where the study used another organism, and not in the table's order.

Genes (18): MMP9, MMP8, MMP3, MMP12, MMP26, MMP28, MMP10, MMP17, MMP14, MMP27, MMP16, MMP15, MMP20, MMP7, MMP2, MMP24, MMP13, MMP23B
Column: RA-013-D2RA07005G.nxml--MMP
Caption: as well as tissue fibrosis. There are 24 human MMPs, which are summarized in **Table 1**  MMPs, their substrates, and role in diseaseMMP-1MMP-2MMP-3MMP-7MMP-8MMP-9MMP-10MMP-11MMP-12MMP-13MMP-14MMP-15MMP-16MMP-17MMP-18MMP-19MMP-20MMP-21MMP-22 (chicken)MMP-23MMP-24MMP-25MMP-26MMP-27MMP-28

Paper: PMC9942564
